Paper: PMC12329398 (part 3 of 3)
Source: Rummagene, which extracts columns of genes from supplementary tables. Genes are given as human symbols even where the study used another organism, and not in the table's order.

Column: PMIC-25--s001.xlsx-Table_S19-Unnamed_2
Genes (698): P3H1 EPCAM DPP3 KPNA2 HINT1 TOP2A STAU1 TAGLN2 PRKAR1A TARS1 PLD3 LAMB3 TACC1 DYNLT1 BCAT2 FHL1 LSM2 SF3B4 KIFBP PEBP1 HPRT1 FLNB TRAP1 LIN28A LASP1 RRM2B UGP2 MRI1 CMBL MTHFD2 MAP4K4 DCPS OXSR1 HIKESHI PPP3CA TSFM ANPEP FDPS YAP1 CLTA ACSL1 SMS ROCK1 TEX10 CYB5B S100A16 SEPTIN7 UFM1 FDFT1 MYG1 ABRAXAS2 CNOT1 ARHGEF7 ASH2L LGALS3 CCAR2 AK4 ACAT1 PRMT5 PPIA FLNA EIF2AK2 CYFIP2 TMBIM6 NHERF2 CSTB EXOC7 SCYL2 CDKN1C STK26 KRT80 DDAH1 RTKN ARHGEF1 CBR1 CSK CNN2 USP47 DNM2 TXNRD1 IRF6 MDH1 UCHL5 HAPLN1 PSMD10 MYO1B GNAI2 SCRN1 DCTN3 P4HA1 NUDCD1 CORO1C BCAT1 CRABP2 GNL1 CTH TRIP10 L1TD1 SLC1A5 PRKCI GCSH ADISSP NAGK GCLM RNF2 TINAGL1 TST GARS1 PARVA TBCE RAB4A NADSYN1 SNRPB2 GNAQ EPB41L1 S100A11 C6orf132 SRGAP2 KIF13B DOCK7 ME1 ITGB4 ASCC3 SRSF9 FADS2 PML ACOT7 PAIP1 BZW1 DSC3 SOAT1 TAGLN HUWE1 PAFAH1B3 SARS1 HSPG2 ARG2 HEBP2 EML4 CNN1 RPS6KA1 PRPSAP1 TMT1A SEPTIN9 ADH5 CSRP2 ATXN10 VPS4B SMAP1 MSMO1 TMEM245 EXOC4 ARHGDIB DYNC1LI1 S100A6 ALDH9A1 SFN IKBIP FLII SEPTIN10 PGAM1 TIPRL SYNE2 PPA1 MFGE8 CFL2 FLNC OPTN ITGA3 ELOC TMEM41B DSG3 GMDS DIAPH3 CPNE3 FSCN1 SLC27A6 RPS6KA4 PEPD FHOD1 BCL2L1 FBLIM1 RPLP2 UBE2E2 CAD PAK1 FTH1 OGA ANXA11 CACYBP DOCK9 FKBP3 RNPEP SPTBN1 TBCD FXR1 KRT17 PPAT GCA FNDC3B MAT2B IRGQ NUDT5 RPA1 FNBP1L GAA GART DDX42 TXN APMAP ACOT13 ANXA3 ANXA6 VWA1 OSBPL3 PPP2R5D GRHPR CRK PPP1R7 TUBB4B CPNE1 S100A13 ERMP1 GPAA1 S100A10 FABP5 RIC8A DSC2 MAP1A GSN PDCD5 PPP2R1B UBLCP1 CD276 MYH10 GNG12 HS1BP3 GSS COPS2 PRPS1 COPS6 CKB GSTO1 AAMP UPP1 IDH1 CARHSP1 INA ASNS EPS15 CNDP2 YWHAQ ACACA EHD2 SSB SUCLG2 GBE1 SGPP1 AKAP12 SEC61B PKN2 RRAS TUBB ANXA7 ABHD10 LGALS1 ASMTL CUL5 MVD SPTAN1 ARL3 CAPN2 PDE12 OSBPL8 CRTAP PAPSS1 UBXN7 PLCXD3 UCHL3 TTC1 APOE LBR FSD1 DGKA LLGL2 PLOD3 GSTM3 APP PPM1G RP2 STK3 PDCD6 CHAT MMGT1 PPP6C MAVS DCTN2 JPT1 GABARAPL2 NDUFC2 PRKAG1 EPB41L2 ELOB PTPN11 TPM1 HSPA2 PRKACA GLO1 PLOD1 BKGD CROT PYGB ECHDC1 PLIN3 POP1 STK24 SOD1 AGPS NUDT4 HSD17B12 COPS5 CALM3 SUGT1 ESYT1 CRYZ EPS15L1 RAP1GDS1 MAP4 ARRB1 PXDN GOT1 LCP1 TMEM41A CTSC ZC3HAV1 LRRFIP1 HMGB1 CDC42BPB NES S100A4 GNPDA1 BLMH LTA4H COPE PNP UROD PIN1 CDCP1 EFL1 ISYNA1 ZYX COL4A1 ADPRS ARF5 PHGDH NUMB ACTR1A PRXL2A PGD MYBBP1A PTGR1 ERVH48-1 EXOC6B EPB41L5 RUVBL2 PSAT1 FBXO2 ANKS1A AXL ADSL RAB3D DNAJB6 PARP1 EEFSEC WDR44 CPSF7 PEA15 TOMM34 USP24 NDUFV1 SCD COPS3 MYL6 SNX18 PSTPIP2 PGM1 SHTN1 MSN SNX2 MOV10 SLC19A3 SYNJ2BP TAB3 PRPF4 ISG15 AGRN MYO18A HERC4 AACS RHPN2 SPATS2L SLC1A3 AHNAK AP2A2 CALD1 SLC20A2 LUZP1 SRI SLC25A4 HMGA1 SEPTIN11 AGL VPS37B COL1A2 MAPK14 SH3BGRL2 CD2AP MTHFD1 LIN7C TUBA1A PRDX3 PLEC RBBP4 VPS28 COG4 PYCR1 RO60 HAT1 SNX6 PKP2 HLA-F MMS19 HIBCH SHMT1 ADGRG1 ENY2 TMOD3 CNN3 HIBADH SEPTIN2 PICALM GIGYF2 TBCB ADSS2 HMGCL ECI2 STK4 UBR4 AARS1 EML2 DPYSL2 NAMPT FHL2 GPS1 CCN1 RPL19 SDHA PPP4C LSS HLA-C CKAP4 NECTIN2 BABAM1 XPNPEP1 PAICS SMC3 LAMC1 TYMP DNAJC10 GGCT FASN DBI PYGL TRIM71 SERPINB5 WARS1 H2AX SUMO1 DCTD SH3PXD2B UCHL1 CEACAM1 PUM1 PSMF1 SNX4 ACO1 MCU IGF2R PPP1R12A ENDOD1 BCL2L13 COL12A1 L1CAM FAH TWF1 CETN2 DBN1 CHMP1A TBCA LDHB TMSB4X PGRMC1 GRB2 PLCD1 SETD7 IDH2 STMN1 HIP1R PDLIM1 MYO1D PITHD1 LRP2 ABCG2 CASP6 SH3BGRL3 ARID3B PFN2 CLIC1 CISD1 LRRC40 PPP1R18 FAM169A ITGA6 RECQL MRPL1 EFNB2 PPME1 NIBAN1 DFFA USP39 PALM2AKAP2 PPP6R3 TUBB6 APEH NUTF2 RPS6KA3 F3 HLA-A CUL4B BLVRB LAMA5 TRIM16 UBA3 ADK ACSS2 CPOX LARP4 NID1 RIGI CGN PIP4K2A LMCD1 YWHAE PTK2 FBXL18 ENAH ITSN1 NASP EXOSC4 NAP1L1 MYO1E PODXL MYH14 PARD6B NLN SAMHD1 QDPR YWHAH NOC2L TUBB2A CDS2 PPL TAP2 SETD3 PLS1 MYL3 CLU MICALL1 ECE1 LPP FAM114A2 DECR1 PFKM FDXR CHCHD2 BLVRA FABP7 STAT3 NDUFS8 RALA ADAR GSR SCAMP1 MIF DYNC1H1 IMPA1 MAP2K1 TJP1 OAT CDH1 ANP32E FBLN2 NDUFB9 LAMA1 DSP EXOC5 RGS10 IQGAP2 CBS NIPSNAP1 ENO2 SNX5 DNPEP HSPE1 DLG1 GLS CASP3 CHORDC1 FERMT2 RAB6B ITIH5 TUBA1B ARFIP1 VAMP8 PAK2 DDAH2 PROCR RAD23B ESD DHCR24 ADD1 PPP4R1 ANKRD2 GPX4 CDK1 ACAT2 REPS1 G6PD LPCAT3 RAB3B TRIM29 ALDH3A2 ALDH7A1 MACF1 CISD2 GALE GALM MICAL1 NXN EPPK1 CAST LOXL2 CAVIN1 ACTC1 UBE2N CCDC124 PARP4 MGLL PXN AGO2 PRPSAP2 PSME2 AIF1L RUVBL1 SLC16A3 PFKP CCDC50 PSIP1 PSME1 IDE TXNDC9 TCEA1 HLA-G AFAP1L2 NPC1 CRKL H3-3A ARHGAP8 OTUD6B CDV3 CYP1A1 ALDH2 RSU1 COX7A2 CBX1 RBMX TNPO3 COTL1 PREP NDUFV2 MAPRE2 PTGES FBXO22 PAFAH1B2 LAMB1 ATP5PD EBP EPHA2

Column: PMIC-25--s001.xlsx-Table_S19-Unnamed_3
Genes (509): WFS1 TMEM214 HPX SYNCRIP CBLB MAN1A2 WLS WDR26 SEC61A1 COA3 GAR1 RYBP EIF2S2 DNAJB11 EIF4A2 FNDC3A LIFR NT5E UFD1 ARFGAP2 DNAAF5 ANXA1 UQCRQ MICALL2 NFKB2 ARIH1 ANKRD17 ABCF1 SACK1H RPL22 DPP4 CSDE1 NUP188 CKMT1A LRRC57 TNS3 ARMCX3 KIAA1671 SLC25A5 SEMA7A RPS17 TUSC3 PLPP3 FERMT1 TGM2 AUP1 MFSD12 EIF3B GDPD3 PDXK PTRH2 MTCH2 HEXIM1 WDR82 TMEM87A CSRP1 FAR2 LGMN EMC7 ZDHHC5 RELL1 ODR4 RRP12 GOLGA4 ME2 ZC3H14 RDX PURA UQCR10 M6PR NRDC RRAGC NANS CGB3 SDF2 ACOX1 COBLL1 FBLN1 YIPF3 CANX TMED4 HMOX1 SRPRB ALG5 AKAP8 RPS12 MRPS7 HECTD1 MTHFD1L PSG3 ACSL4 LMAN1 HS2ST1 FDX1 CYC1 NUP50 PGM2 ARF4 SPCS1 ATXN2 VASP RAI14 DAB2 SEC24A GALNT3 EPS8L1 ATP1B1 MME EIF4G1 ECPAS HYOU1 RAP2C CPSF1 TFPI HM13 HADH CLPTM1L TFRC SERPINB1 GYG1 LAMTOR1 TCIRG1 FAM3C PTPN21 ATP6V0A1 PUF60 TMED7 ASS1 NSF TOR1A C1GALT1 WBP11 B4GALT1 THRAP3 HPGD SPCS2 PURB ACOX3 PHLDA2 MGAT1 GBF1 SURF4 GBA1 VAMP7 ITGB6 TP53I3 TFAP2C MRPL53 PTPRF C1QTNF6 IDH3G EPB41L3 DLST SEC11C SEC11A RPL24 OLR1 ABCD1 RER1 RPL37A NUFIP2 KRT9 PUS1 TFB2M ATP13A1 UQCRC2 TMPO TRA2A CYRIA FN1 KRT5 ARL6IP5 KRT1 EIF4G2 SLC7A8 TPP2 HMGCR RAP1B TRPV2 GGPS1 ACADVL SUSD2 CTSA MAN2A1 NOSIP SSR4 C2orf72 AHCTF1 SLC25A3 MCM4 COMT TOR1AIP2 CTPS1 MFN2 GNB2 RPIA RPS3 GAK AMPD3 PDIA5 POLDIP2 CYP19A1 SLC25A11 STS KRT16 TES PYM1 KDELR2 TM9SF3 PABPN1 RPS11 SERPINB6 CLIP1 DHX32 VPS37A TRAM1 GNE PGRMC2 ENDOU SDC1 RAB2A RBM42 LEP HYCC1 SYNPO SLC5A6 CD59 ARID3A SEC22B RPS6 EIF3L HDHD3 HSPA5 KRT10 SLC38A9 TMED5 SCYL1 PABPC1 PDIA3 EIF3K ITPRID2 ADM SLC9A1 SH3GL1 NOP2 RPS4X GLMN TBC1D10A RRBP1 BOP1 RBM25 HSD17B1 CPM RPL18A DDOST PWP2 SRP9 ENG PLIN2 SRM FAM91A1 DNAJC5 HDHD2 RPS24 LYN EIF3E GOLGA2 AATF GPR107 NSUN5 RTN3 KRT6C MYDGF HECTD3 KPNA6 TMEM258 HSPA13 ADGRL3 RPL27A HACL2 ST3GAL4 MLEC GLYR1 MRPL14 UBAC2 SSR3 TOP1 RPL9 SLC7A2 RAB6A CDK9 LAMA3 NOP9 ATP6AP1 HNRNPC DNAJB12 GRAMD2B RPS2 SEC63 MICU1 HOOK2 AFG2A TIMM44 PKN1 PDXDC1 DHRS9 RCN1 SRRM2 YIF1B RPS27 PPIB FAF2 HTRA4 MISP3 PSG5 NPLOC4 RAB9A RMND1 EIF3G MT-CO1 SEC31A G3BP2 NCLN DNAJC3 TRIM25 HSPB1 CD274 MANF P4HB STARD10 MOGS CLIC3 ERLIN1 BAG3 ANO10 SLC12A4 ACIN1 CRYAB NXF1 TENT5A ERVV-2 RPL27 YIPF6 SUPT5H HSD11B2 MXRA8 PTPN23 TFPI2 CTSL GMPPB RPL21 DERL1 TMEM33 ALAS1 DKC1 SLC27A4 TMED10 GLA DLG5 TAB1 LMAN2 KRT2 AK3 RIMOC1 PHLDB2 SLC2A1 ZMPSTE24 SCAMP3 EGFR PUS7 CEMIP2 PPP3R1 SLC38A2 SLC35E1 SPCS3 NUP107 USO1 EEF1A1 HTATIP2 CLPX CD9 CGA SORBS1 SERPINE2 GMPPA EIF3A SNX27 LIN28B PIP4P1 SLC3A2 WDR12 CHID1 DHRS7B COBL RPL30 EIF3H MAP4K3 MPDU1 KRT23 ECH1 MCM7 CAPN6 GNS SLC22A11 GORASP2 LGALS16 FKBP2 SEC23B NECTIN3 LGALSL KIDINS220 PGF ALB GDF15 TNFAIP2 QSOX1 TGFBR3 HNRNPH2 CDK2 PREB EIF3D CBX3 GNL3 PLBD1 DYSF CPEB4 TIMP3 FEN1 CRYBG1 ILF3 ARHGAP27 TM9SF2 MAP2K3 DAD1 NIFK TCAF1 SACK1F CMAS KRT7 VPS53 PAWR HSPB8 PHOSPHO1 SUPT6H TXN2 AKAP8L GSTA4 BZW2 DAP3 MTMR10 HSD17B4 ERLEC1 GET4 VSIR CLIC4 TOM1 PPM1B SRPRA RPS13 TMEM70 BPGM DUSP3 ERVW-1 SQLE TMED2 SARS2 CD63 ANXA4 EIF3I SLC49A4 PMPCA CDH5 ARL8B STOML2 KIF2A GALNT2 EEF1G DDX3X SPG21 TF SOD2 LUC7L3 CD55 IDH3A EHD1 MESD EEF2 MPP1 ITGA1 CD44 RPP30 EIF3C CLPTM1 ALG2 SLTM ADAMTS1 SEC16A TSPAN9 MRPS22 CYP11A1 PDLIM2 GMPR2 SMPDL3B GTPBP4 CALR MTARC1 COXFA4L3 VKORC1L1 HNRNPUL1

Column: PMIC-25--s001.xlsx-Table_S19-Unnamed_4
Genes (763): L1CAM NDUFS2 SORT1 ACOT13 MCCC2 NDUFV2 PLEKHA6 RBMX MYO1B SPATS2L FLII CAST TUBB6 PARP1 TUBB4B ASPH SEPTIN10 AASDHPPT TTC1 DYNLT1 MT-CO2 EML4 LAMB3 LUZP1 AP2A2 ECM1 ANKRD2 CDH3 PSME2 PAK2 PRKCI TUBB2A DEGS1 MGLL PFDN6 GOLPH3 SMARCC1 ANXA7 LAMC2 YWHAQ LAMC1 HPRT1 FLNC FDXR H3-3A DSG2 GALNT3 PAPSS1 ALDH16A1 FBXO2 FHL1 IKBIP IDH1 PSMF1 SNX2 GMPS CASP3 TTC27 ADD1 DDX18 CNOT12 SH3BGRL3 LDHA CAPG MAP7D1 APP ELOB CDK17 YAP1 ARPC1B PDCD10 MSN CHERP RPL23 RPL32 PLEKHA5 FRMD6 EIF2AK4 UBA1 RHOA SERPINB1 PKP3 PRXL2A MICALL1 WASF2 SHPK RGS10 PSAT1 HERC4 NDUFV1 RTCA DSC3 LAP3 MTHFD2 ADK PEA15 PNP C11orf98 CTSZ TMOD3 RAC1 GSN KPNA2 GNA13 PIP4K2C NQO1 JUP UCHL3 RPLP1 GRHPR DFFA PRKAA1 ERH METAP1 ABHD11 PKN2 ERGIC1 FXR1 OLR1 CRKL PLEC TPM1 ARPC5 GTF2I SLC1A5 COPS6 RRM2 UBE2N DYNLL2 AXL HEXB KIFBP PFN1 TWF1 DSC2 PRPSAP1 VPS4A TRMT112 OCLN COX6C IDE CRYBG2 CAPNS1 ACAT2 NECTIN2 MIF FLNB QDPR VPS16 CCN1 HINT1 GBE1 CAB39 LGALS1 CMPK1 FBLIM1 GAA P4HA2 SEPTIN2 SETD3 PIN1 TAGLN BOLA2 NDUFB9 EPHA2 SERPINE1 CPNE3 BAG2 CNN3 PLOD3 MYO1C USP24 ABRACL GNAQ TMSB4X APOE DBN1 DIAPH3 HIBCH CLNS1A MYO1D EXOC5 CPNE1 ARHGDIB GART COL12A1 PROCR SAMHD1 PACSIN3 ITGB4 COL1A2 MRPL1 CYP51A1 COL4A1 ESRP1 AHNAK CAV1 LGALS3 MAPK14 NUDT4 BZW1 APEH ARHGEF7 TBCA AGRN MEAK7 PDLIM1 APOL2 ACADM SORD FADS2 RANBP1 ZPR1 PTDSS2 USP10 S100P TUBB MYOF FLOT2 FASN CCAR2 RPS6KA3 ADPRS CUL1 TPD52L2 HIP1R PML LYPLAL1 CALCOCO1 FLNA ADGRE5 POGLUT3 PDCD5 PRPS1 UBE2I CAPS DCPS MTDH SUGT1 CAPN2 ANXA3 TAP1 DDAH1 PPIA LARP4 LRRFIP1 EPB41L5 NHERF2 ANO6 AP3S1 PAFAH1B3 ANXA2 APLP2 DNPEP FGFBP1 DCTD PARK7 PCMT1 STAM IRF6 TRIM16 AGL JPT1 FABP5 TWF2 OGFR RAB3GAP1 POLDIP3 UBE2H CROT TARS1 S100A4 TJP1 HTRA2 LPCAT3 FBN2 RHPN2 CNOT1 TINAGL1 VWA1 FHL2 CLTA WDR5 OAT NMI DSG3 EPB41L2 CISD1 NASP CDC73 SH3BP1 OPA1 CYB5B EHD2 LOXL2 CBR1 AFAP1L2 AP1G2 COPG2 TUBB8 ITGA3 RAB4A S100A6 EEFSEC TMSB10 ICAM1 MAVS LSM4 ITGA2 SHTN1 MAPRE2 FAM50A SUN1 GNG12 DDX42 RHOC NID1 MYADM GLUD1 CORO1C EFL1 RPS6KA1 INA HLA-C PLS3 COPZ1 SEPTIN9 HMGA1 SNX18 CAVIN1 SPARC PLOD2 NAMPT ADAR CDK1 YWHAH CSK DHCR24 PTCD3 TXNDC17 EML2 PPM1F PYCR1 PARP9 NIPSNAP1 BABAM1 CD276 TXN CCDC50 ERMP1 PKN1 NT5DC1 LYPLA2 MRPS34 BLVRB MYL6 GOLGA3 PDLIM7 ECE1 HDGFL2 CLDN6 ADSS2 GPX1 SETD7 CYP2S1 CDV3 RAC2 STAT3 ITGB1 LSS ATP5F1D BCL2L13 ADH5 PSME1 PLOD1 CLIC1 NADSYN1 P4HA1 ISYNA1 RUVBL1 MAT2B PYGL TAP2 LIPG NUDCD1 C1orf116 AGO2 PRDX5 ITGA6 MAPK1 PAFAH1B2 SMC4 SDC4 GLG1 VPS25 UBE2E2 AKAP12 RPLP2 CSNK1D ACSL1 ISG15 LAD1 RRAS TFAM STAT1 UBE2D3 ELOC BAIAP2L1 RNPEP AAMP HEBP1 SMS DYNC1LI1 NOLC1 ADSL POLR2B TPM4 PPP4C PPAT EMG1 GPAA1 GCLM CNDP2 ST14 STK26 SPR VPS4B TIPRL HMBS CALD1 CYB5A EPS15L1 SCCPDH CBS IRGQ HIBADH TPM3 MYO1E ASCC3 DSTN ATP5PD SNX5 CTSC SCD MVD TBCB COLGALT1 CHD4 MYO18A GLIPR2 ANKS1A PRKAR1A MRI1 PRDX3 GPRC5A PPFIBP1 SOAT1 HAGH GNPDA1 PRPSAP2 SOD1 RBBP4 CDCP1 IGF2R IPO5 CMBL TACC1 F3 NIBAN1 CHCHD3 ADI1 NIT2 NAXE NOL6 HMOX2 LLGL2 TXNDC9 MOV10 TNPO3 PPP2R1B ARHGEF1 WARS1 ITGB6 COX5B GLB1 NXN FAU MMS19 PBDC1 DGKA CUL4B SPTBN1 RRM2B GUK1 FSTL1 DLG1 EIF1AX PXN GLO1 MFGE8 COL4A2 ALDOA ANXA11 ACAT1 CTH MYG1 ADAMTSL4 PAIP1 KCTD12 CLPP CDC42BPB RAP1GDS1 CSTF2 RCC2 ETHE1 TAF15 LBR P3H1 LASP1 ACTR1B MYBBP1A GGCT DYNLL1 CDH1 SMARCA1 SCRN1 FKBP9 DBT STK24 JCAD DNAJB6 TCEA1 LZIC PSMD10 APPL1 STK3 OSBPL3 ESD CAD MRPL15 PLIN3 UBQLN2 ACOT9 NAP1L1 PHPT1 VPS36 PARP4 TLN1 TPD52L1 LAMB1 CHAT PDCD11 ROCK1 LYPLA1 FDFT1 TPT1 PARD6B TRIM25 SMC3 GNPNAT1 GRB2 RIGI AK4 MACF1 PSMG2 TUBB2B EXOC3 ENAH NDUFS8 MOB1A H2AC6 PKP2 SCRIB TAPBP CNP PPIF BCAT1 SRI FAM169A OLA1 SRGAP2 PPP1R12A PLCB3 COX6A1 PPP1R18 CNN2 PGAM1 ACTN1 FAM162A DPP3 CGN EIF2AK2 HEBP2 IMPA1 CLU DERA LMCD1 ACTR1A SERPINH1 S100A11 CCDC124 RAB25 PSTPIP2 PPP3CA RIC8A PAICS ATXN10 PXDN OPTN ENDOD1 ASNS HLA-A LPP HDDC2 GCA RPS6KA4 PPME1 SLC12A2 TUBA1B ACACA ZC3HAV1 RTKN DNAJC10 COPS2 CRTAP DOCK9 LIMA1 ESYT1 MDH1 NUTF2 HSPE1 DDT PPP4R1 FKBP1A SYNJ2BP ITPA PLS1 C6orf132 GIGYF2 RO60 LAMA5 PTPN11 SEC24B DYNC1H1 SLC20A2 STMN1 GJA5 REPS1 SACK1B S100A13 PYGB NPM3 HSPG2 DDAH2 FDPS GIPC1 NAPG SDHB SNAP29 ENSA GPS1 CSTB EPB41L1 NLN STAU1 TXLNA MAPK13 TOP2A ARHGEF2 TST NDUFB5 TRIM29 S100A10 DTX3L NEDD4 RAB11FIP1 SLC16A1 COTL1 GNAI2 UBA6 CRYZ LAMA1 PLAU PALM2AKAP2 COPE ECI2 PPL LARP1 FKBP3 CSRP2 VIM MCTS1 BLVRA EPN2 S100A16 ALDH1B1 PTK2 HUWE1 GFAP RAD23B STIM1 MYL3 PPP6C RRAS2 PDLIM5 ACOT7 ARID3B MOB4 UCHL5 OSBPL8 GLS GCSH TPM2 TYMP ZYX SKP1 EXOC7 LRP2 SLC25A1 NFS1 RALA NDUFA7 PHGDH NUCB1 PDE12 SMARCA5 CASP6 SFN DOCK7 SLC17A5 DCTN2 NME2 UFM1 SHMT2 PALLD MAP4 GSS LGALS3BP TOMM34 XPNPEP1 RAB3B SNX6 RNMT XRN2 ITSN1 CD2AP CTBP2 PPM1G TXNDC12 DCTN3 CKS1B PPA1 SERPINB5 SPTAN1 RAD50 ALDH2 PITHD1 SNRPF MARCKS PPP2R5D ALDH7A1 PSMG1 EXOC4

Column: PMIC-25--s001.xlsx-Table_S19-Unnamed_5
Genes (510): ALAS1 QKI CD59 PGM3 SDF2 BASP1 METTL1 CD55 AHCTF1 TENT5A GNL3 LGMN TFRC SEC61G RPN2 LGALS16 PHOSPHO1 TM9SF2 PAPOLA CLPB EPB41L3 ATP1B1 KRT17 PGF SQSTM1 YWHAB EEF1G RBM25 SLC22A11 CMAS TF TBC1D10A LMAN1 MLEC USP15 B4GALT1 CRAT EIF2B2 DHCR7 RAB9A HPX SLC30A1 PDIA4 PTRH2 CKMT1A TACC2 C1QBP HYCC1 ERGIC3 ATP6AP1 RPS27 LMAN2 TOM1 C1QTNF6 SERPINE2 ZC3H14 HM13 HADH CEMIP2 NUP35 ARL8B RAB8A ACAD9 PDLIM2 RAP1B CIRBP TMEM87A MTHFD1L POLR2H HMGCR NAPA KRT10 CDH5 MMP15 SRRM1 ALB GNE DAB2 TRPV2 SRRM2 BCCIP NUCB2 NRDC ACSL4 ABCF1 ACOX3 ARIH1 SLC35E1 IDH3G STOML2 VAMP7 SELENOT KRT80 BZW2 KRT7 SLC9A1 PHLDB2 DYSF PMM2 TMED9 CAPN6 CPSF2 ATP6V0C SRP68 TOP1 PHLDA2 UBAC2 MESD CSRP1 SEC11C SQLE SH2D4A DHX32 SLC38A9 ERAP1 FAF2 DPM1 PDXDC1 CYP11A1 MME SEC16A RETREG3 CALM3 HSPA13 STX5 EHD1 IST1 PABPC1 MGAT1 TMEM33 NLRP2 USO1 RMND1 PDIA5 FN1 AKAP8 CRYBG1 PSG5 ALDOC EIF3J ERGIC2 HSPA2 GPC1 ERLEC1 COMT TUSC3 AUP1 TPP2 MXRA8 HSPA5 FBLN1 HACD3 SYNPO LIFR MYDGF GORASP2 STT3B SH3PXD2B MAGT1 PTGES2 NHERF1 STT3A RBM47 HDHD3 NOSIP RAP2C SLC2A3 DDX60 SEC63 IDH3B LIN28B RAB6A LYN RPIA KRT5 RRBP1 OGT DDOST CGA GOLGA4 ACAA2 SPCS2 DIP2B SUSD2 SLC3A2 CTSD PSMC1 PLPP3 HYOU1 DNAJB11 ABCD3 CCDC47 COBLL1 PREB ANXA5 AK3 SFXN1 CALR DAP3 MISP3 DHRS7B UBE2J1 SEC61A1 KRT9 ZMPSTE24 HSD17B4 SEC11A KRT6C EIF4G2 GLMN FDX1 CBX3 ADM P4HB RPL35A STOM EMD EMC3 CTPS1 LEP ACIN1 PSG3 KIF21A WDR36 PABPN1 MPP1 COPB1 KRT1 CYRIA AGFG1 STXBP1 ARMCX3 SLC7A5 RYBP PGM2 HK2 DNAJC3 CLPTM1 PIP4P1 GMPPA SERPINB9 COPB2 ABCD1 PSPC1 SACK1F WLS FNDC3A SLC25A11 PSMA6 QSOX1 ASAH1 ARID3A RPP30 MPRIP RCN1 RAB1A TMED10 RDX CHTOP PSMD6 NUP50 CD274 SNAP23 UQCR10 MANF RALB ARF6 NANS GET4 CC2D1A H1-0 PTDSS1 HPGD GGH EIF3G EXOSC10 PRRC1 EIF3E LUC7L3 MFSD12 BPGM PGAM5 STARD10 YIF1B HACL2 C2orf72 SLC27A2 SURF4 DERL1 PAWR EIF4G1 ANO10 ARF1 CPEB4 PNPLA6 FKBP2 SCYL1 TOR1AIP2 TGFBR3 TIMM50 CANX THOC2 MYO6 POR SEC24A MIA2 VKORC1L1 THRAP3 GULP1 IGFBP3 TSPAN9 M6PR TFPI2 WDR12 HNRNPUL1 TFPI ERVW-1 SRPRB CPM TIMM44 NSF ATP13A1 SEMA7A DLG5 KRT2 HSPB1 YES1 SCAMP3 SNX27 RRS1 SDC1 RAB1B TMEM214 STS ENDOU NUFIP2 LAMP1 TMCO1 PPIB GTPBP4 SPCS3 PUS1 SEL1L SSR3 RELL1 RAI14 GET3 PIK3C2A GNA11 TMED5 DPP4 ITGA1 TNS3 DLST ATXN2 MAN1A2 SMPDL3B HTRA4 SH3BGRL2 ATAD3B RPL10 GNS HSD11B2 GDF15 GRAMD2B HNRNPA0 GALNT2 FEN1 SLC49A4 LAMA3 YIPF6 RPS27L GDPD3 RNPS1 GAN FH CBLB ARF4 HEXIM1 MRPL53 MICALL2 GPR107 SRPRA SARS2 CGB3 SAR1B CYP19A1 UAP1 HMGB3 SEC22B PGRMC2 PSMC3 TDRP RER1 THEM6 PDXK TMEM70 TIMM23B KIF2A HSD17B1 SORBS1 EIF3H CSF2RA EIF2S2 KRT16 SH3GL1 SPG21 SSR4 SLC2A1 GOLGA2 TM9SF3 ATP5MK SPCS1 PITPNA SEC31A IGF2BP3 MGST3 SYVN1 SNX9 TFAP2C PGPEP1 C1GALT1 ITM2B TES CLIP1 PPWD1 RRP12 RPL30 TMED7 MPDU1 CRYAB KRT14 WFS1 EPS8L1 RAB2A SDF2L1 NTMT1 CLPTM1L NXF1 UBA5 RDH11 PTPN21 ZC3H11A DAD1 UBE2K ENG IWS1 SLC7A8 CDKN1C SLC38A2 CD63 SLC25A5 TRIO EMC2 KIAA1671 CDK2 MCAM GLA GMPPB PDLIM3 ST3GAL4 HNRNPH2 ERVV-2 CRIP2 EIF3I TCAF1 SWAP70 HCCS MCM7 MOGS FAR2 RRAGA ALG5 HMOX1 CHID1 HECTD1 SLC7A2 PDIA3 GSTA4 AKAP8L GOLT1B FUBP3 PTP4A2 CKB ATP6V1C1 EIF3B HECTD3 DNAJC5 TMEM258 PPM1B KRT23 SLC5A6 TNFAIP2 DHRS9 PLD3 EIF4A2 EMC8 RTN3 TRAM1 GBF1 ATXN2L SUPT6H ATP6V0A1 VSIR NPLOC4 NECTIN3 ACP1 CHMP5 SUPT5H ADAMTS1

Column: PMIC-25--s001.xlsx-Table_S21-Unnamed_1
Genes (18): YES1 HMGA1 CNN1 TNS3 RALA ANXA6 YWHAB RPL19 PAK1 HACD3 SNAP23 FHL1 AIF1L CSRP2 ACTC1 SYNE2 RSU1 FERMT2

Column: PMIC-25--s001.xlsx-Table_S21-Unnamed_2
Genes (43): TGM2 ITGB1 PLEC EPHA2 RPL30 ITGB4 ZYX RPL18 ARPC1B ITGA2 ADGRE5 ITGA3 ANXA1 VIM RPS13 EGFR ARPC5 LAMTOR3 SLC9A1 CAV1 CNN2 DPP4 TLN1 TPM4 LAP3 ITGB6 FLOT2 RAC1 LIMA1 CD9 SDC4 FHL2 FBLIM1 ICAM1 GAK RAC2 PDLIM7 ITGA6 RPL4 CD44 RPL37A ARHGEF2 RPL9

Column: PMIC-25--s001.xlsx-Table_S21-Unnamed_3
Genes (66): MAP4K4 EPHA2 NUMB ITGB4 EFNB2 ENAH AIF1L CSRP2 PXN PLEC CNN2 PPIA FBLIM1 RPL19 MAP2K1 ADD1 DOCK7 ACTC1 HSPG2 PARVA FLNA CORO1C FLNB FLII ITGA6 IGF2R PPP1R12A HMGA1 GSN FHL1 L1CAM RALA SYNE2 FHL2 FLNC NECTIN2 MSN ARHGEF7 CAPN2 ANXA6 PAK1 MAPRE2 PROCR EPB41L5 CNN3 LPP FERMT2 NHERF2 ITGA3 RSU1 AKAP12 AHNAK DNM2 CPNE3 CNN1 RPLP2 PDLIM1 YWHAE LCP1 RRAS YWHAQ LASP1 PTK2 TWF1 ZYX EPB41L2

Column: PMIC-25--s001.xlsx-Table_S21-Unnamed_4
Genes (43): DAB2 PHLDB2 PPIB RPL27 RPS2 RPL37A PABPC1 CALR CD44 CD59 HSPA5 CD9 RPS13 SORBS1 HSPB1 GAK TSPAN9 ENG RPL30 RPS3 ITGB6 RPS4X CSRP1 TGM2 RDX PDIA3 EGFR HYOU1 TES TNS3 SLC9A1 RPL22 GNB2 MME DPP4 RPS17 VASP FERMT1 RPS11 ITGA1 P4HB ANXA1 RPL9

Column: PMIC-25--s001.xlsx-Table_S21-Unnamed_5
Genes (81): RPLP2 L1CAM NECTIN2 AKAP12 LAP3 ITGA6 JUP MSN TLN1 PROCR PPP1R12A PFN1 FLNA RPLP1 ARHGEF7 CSRP2 ADGRE5 EPB41L5 IGF2R HMGA1 CPNE3 ACTN1 EPHA2 FLOT2 ICAM1 PPIA RRAS LPP ARPC5 ARPC1B MAPRE2 CORO1C PLEC FLII LASP1 GSN RALA PXN TPM4 ITGB6 FLNC FHL1 ITGB1 FHL2 LIMA1 RHOA HSPG2 GNA13 PTK2 MAPK1 PALLD PDLIM7 MARCKS PLAU SDC4 ADD1 ARHGEF2 CAPN2 ZYX RPL23 RAC1 ENAH CAV1 AHNAK FLNB CNN2 TWF1 ITGA3 EPB41L2 DOCK7 NHERF2 RRAS2 ITGB4 PDLIM1 PPFIBP1 YWHAQ VIM ITGA2 RAC2 FBLIM1 CNN3

Column: PMIC-25--s001.xlsx-Table_S21-Unnamed_6
Genes (34): PABPC1 TES HSPB1 SNAP23 CSRP1 YES1 ANXA5 HYOU1 MCAM DPP4 RDX PPIB YWHAB ARF6 ARF1 DAB2 TNS3 ENG SLC9A1 PDIA3 RPL30 ITGA1 MPRIP ATP6V0C HACD3 TSPAN9 CD59 SRP68 CALR HSPA5 P4HB SORBS1 MME PHLDB2

Column: PMIC-25--s001.xlsx-Table_S21-Unnamed_8
Genes (17): CNN1 RPL19 AIF1L ACTC1 FERMT2 YWHAE EFNB2 MAP2K1 SYNE2 DNM2 ANXA6 RSU1 NUMB LCP1 MAP4K4 PAK1 PARVA

Column: PMIC-25--s001.xlsx-Table_S21-Unnamed_9
Genes (49): CORO1C FLNC EPB41L2 PXN AKAP12 FBLIM1 TWF1 LPP NHERF2 FLII FLNA FHL1 ZYX CAPN2 HMGA1 MSN EPHA2 YWHAQ ITGB4 CNN2 RRAS ENAH IGF2R LASP1 CSRP2 ADD1 L1CAM AHNAK PLEC FLNB ITGA6 RALA FHL2 DOCK7 PDLIM1 CPNE3 ARHGEF7 PTK2 PPIA HSPG2 ITGA3 NECTIN2 CNN3 GSN PROCR MAPRE2 EPB41L5 RPLP2 PPP1R12A

Column: PMIC-25--s001.xlsx-Table_S21-Unnamed_10
Genes (34): LIMA1 RAC1 LAMTOR3 MARCKS RRAS2 PLAU ARHGEF2 VIM GNA13 PPFIBP1 SDC4 RHOA ADGRE5 JUP ITGA2 MAPK1 PDLIM7 ICAM1 RPL4 LAP3 TPM4 ARPC1B CAV1 FLOT2 TLN1 ITGB1 ARPC5 PFN1 ACTN1 RAC2 RPLP1 RPL18 RPL23 PALLD

Column: PMIC-25--s001.xlsx-Table_S21-Unnamed_11
Genes (13): SLC9A1 ANXA1 RPL37A GAK RPL9 CD44 ITGB6 DPP4 RPL30 TGM2 RPS13 CD9 EGFR

Column: PMIC-25--s001.xlsx-Table_S21-Unnamed_12
Genes (36): ARF6 RPS17 RPL27 ARF1 RPL22 SRP68 RPS4X ITGA1 MME P4HB SORBS1 HYOU1 RPS2 ANXA5 ATP6V0C ENG RPS11 PHLDB2 HSPB1 RPS3 PDIA3 DAB2 RDX VASP CALR TES GNB2 PABPC1 MCAM FERMT1 PPIB CD59 HSPA5 MPRIP TSPAN9 CSRP1

Column: PMIC-25--s001.xlsx-Table_S21-Unnamed_13; PMIC-25--s001.xlsx-Table_S21-Unnamed_35
Genes (5): YWHAB HACD3 YES1 SNAP23 TNS3

Column: PMIC-25--s001.xlsx-Table_S21-Unnamed_30
Genes (16): PARVA MAP2K1 FERMT2 DNM2 RSU1 ANXA6 RPL19 YWHAE CNN1 NUMB SYNE2 LCP1 MAP4K4 PAK1 ACTC1 AIF1L

Column: PMIC-25--s001.xlsx-Table_S21-Unnamed_31
Genes (41): ENAH ARHGEF7 PPIA FBLIM1 LASP1 CAPN2 NHERF2 CSRP2 GSN PLEC FLII PXN FHL1 PDLIM1 RPLP2 FLNB MSN CORO1C RRAS AKAP12 NECTIN2 HMGA1 CNN2 CNN3 MAPRE2 ADD1 CPNE3 EPB41L5 AHNAK PTK2 TWF1 DOCK7 RALA FLNC FHL2 PPP1R12A FLNA LPP EPB41L2 HSPG2 YWHAQ

Column: PMIC-25--s001.xlsx-Table_S21-Unnamed_32
Genes (30): ACTN1 LAMTOR3 RPLP1 RPL18 LAP3 RAC2 PDLIM7 RHOA RRAS2 CAV1 JUP VIM RPL23 ARPC1B PALLD SDC4 MAPK1 PFN1 ADGRE5 FLOT2 PLAU MARCKS RAC1 ARHGEF2 LIMA1 TPM4 RPL4 TLN1 GNA13 PPFIBP1

Column: PMIC-25--s001.xlsx-Table_S21-Unnamed_34
Genes (30): ARF6 TES HSPA5 PHLDB2 CALR RPS3 RPS2 P4HB RPL27 PPIB SRP68 FERMT1 RPL22 RPS11 PABPC1 GNB2 RPS4X SORBS1 CSRP1 ANXA5 ATP6V0C HSPB1 RPS17 ARF1 PDIA3 DAB2 MPRIP RDX HYOU1 VASP

Column: PMIC-25--s001.xlsx-Table_S22-Table_S22_Comparison_of_proteomics_and_RNAseq_transcriptomics_data_of_TS_EVT_and_ST_3D
Genes (1208): RPL32 NDUFS2 TMEM258 ACIN1 FLNC ATXN2L HEBP2 ITGB6 EEFSEC CTSD SNX27 MRPL1 GAN PMM2 SSR3 DCTN2 GOLGA3 TFPI STAU1 HACL2 PHPT1 GCSH ACSL4 USP10 NUTF2 CROT TIPRL TRMT112 SEC61A1 NT5DC1 HSPA2 RNPS1 ARF1 EPS15L1 ATP6V1C1 ASAH1 SHMT2 IGFBP3 PKP3 MAP4 NFS1 SCCPDH KPNA2 RAB3GAP1 MFGE8 DDX18 UAP1 ENAH CCDC50 COPB1 RRBP1 GRB2 TFAP2C TOMM34 GPX1 LPP CD63 HSPA5 FLOT2 SDF2 C2orf72 RAB1A ACOT7 CHCHD3 ITM2B RPS27L PHGDH GLUD1 DYNC1LI1 UCHL5 OGFR CYB5B PPA1 GLMN DNAJB6 CAB39 METAP1 ARHGEF2 CKB FXR1 UBE2H PIK3C2A ACOT13 DLG5 MYL6 KCTD12 ADI1 NPM3 ERAP1 LARP1 CD55 PRKAA1 RHOA EIF2B2 NXF1 SERPINE2 FH DIP2B HSPG2 FAU SARS2 CHD4 FKBP2 AP1G2 GIPC1 MXRA8 FAM169A NDUFB9 GNS DCTN3 AASDHPPT PDE12 DERL1 PAICS NMI HMOX2 ITGB4 PLOD1 SLC17A5 S100P STAM IDH1 CUL1 CALM3 LOXL2 TWF2 MDH1 RHOC HSPB1 KRT23 GOLGA4 STMN1 SRPRB TUBB8 NID1 ALDOC SNX6 PSMC1 TST HLA-C CPNE1 SEC22B ARF4 DHX32 MVD NSF YIPF6 PLS3 GPS1 RAC2 HPGD TFRC STT3A PDIA5 HSPA13 EIF3J DCTD PRDX5 UBE2I YWHAQ COL12A1 FLNB SPCS2 RPL30 TXNDC12 SPTBN1 PIN1 LGALS3BP COX6A1 CPSF2 SSR4 PPL GTPBP4 COL4A2 MYO18A DYNLL2 CYB5A CYP2S1 LAD1 YAP1 PSMD6 DSTN YWHAH GNAQ PYGL EIF2AK4 TUSC3 IWS1 VPS4A SRGAP2 NDUFA7 LUZP1 FBLIM1 GPRC5A RTN3 MME TXNDC9 PDIA3 TCEA1 EPN2 SQLE ADAMTSL4 TAPBP FHL1 ATP13A1 CAST MAN1A2 MYO1D CLNS1A EXOC4 GNA11 NANS UBE2J1 PRKAR1A SMARCA1 ATP6AP1 PGF PPME1 THEM6 NAP1L1 ARPC5 GLS PTGES2 OSBPL3 DHRS7B CPEB4 NOSIP EMG1 EXOC5 GART ITGA6 HNRNPH2 DNAJC5 ATAD3B AK4 TPD52L2 SQSTM1 RAD23B LMCD1 TJP1 PLCB3 CSRP1 RBM47 AKAP8L GLG1 LAMA5 SUPT6H MACF1 ENSA CBLB PPP3CA FBXO2 MARCKS SORBS1 DFFA RALA SRRM2 HECTD3 PITPNA FDFT1 TMED9 HNRNPA0 WDR5 RNMT TMED10 FNDC3A PITHD1 PYGB SMC3 UFM1 SLC7A5 HMOX1 RAC1 CSRP2 PARP4 LDHA ESYT1 RRAS2 ADAMTS1 CCDC47 IGF2R TSPAN9 PARP1 TMED7 PLIN3 RIGI LUC7L3 PLAU CDH1 NUCB2 GOLT1B TFPI2 HDDC2 ZMPSTE24 SPCS3 TTC1 SEC11A RAB8A HMGCR WDR36 HMGA1 TPM4 GJA5 DYNLT1 SPTAN1 MSN UBA1 COPG2 NXN FBN2 TUBB PPP1R18 PGM3 SLC16A1 RRM2B NUP50 CD276 ALB TIMM44 S100A6 ST14 SCRIB IRGQ RYBP TRPV2 TXN UBAC2 CD274 ST3GAL4 RPLP1 CTH GLIPR2 CAPNS1 GLA PDXK SKP1 DERA PRDX3 TRIM16 TAF15 NAPG CLPTM1 STIM1 ANXA11 GNL3 STXBP1 ALDH7A1 ANO6 CLPP HADH SPCS1 PLOD2 ARHGDIB LIN28B CHID1 CAPN2 SRRM1 LAMA1 PBDC1 DEGS1 CNDP2 PPP4R1 ZC3H14 MOB1A STOML2 COTL1 EML4 SCYL1 EIF4G1 MAGT1 SLC22A11 EHD1 TRIO SMC4 SEC11C DBN1 TNPO3 SUPT5H SH2D4A ADSL EIF2S2 DNAJC10 HSD17B1 KRT9 BLVRA NHERF2 FGFBP1 RCC2 NLRP2 MTHFD2 COPS6 RAP2C PAPOLA PAK2 ACSL1 GNPNAT1 FLII GNPDA1 SLC2A3 SPATS2L NDUFV2 GRHPR DDAH2 SFXN1 PML MPDU1 NHERF1 DCPS SH3GL1 RPP30 STS DAD1 PALLD PSMA6 SDC1 CPNE3 TRIM29 HLA-A NADSYN1 MAPK1 PAWR NAMPT CTSZ SYNPO DPP3 POLDIP3 MAPRE2 GCLM GNAI2 HEXB SEMA7A TRAM1 BAG2 TNFAIP2 LIPG NME2 AK3 DLST USP24 ACAA2 FDX1 NQO1 SFN S100A13 HSPE1 ECI2 EMC3 PGPEP1 NUCB1 EIF1AX ACP1 MIF ARHGEF7 ZC3HAV1 EML2 CSTB CRYZ MGLL UBE2N RBBP4 OCLN RAB9A PPP4C GUK1 MRPL15 PAPSS1 HMBS PPIB RBMX ALDH16A1 AGRN PARD6B SLC7A8 PTDSS2 RPL23 GAA PRRC1 ASNS CYP11A1 HSD17B4 TFAM LGALS1 EPB41L2 STAT3 PSME1 SERPINH1 C6orf132 STK26 PAIP1 COMT ARID3A SLC1A5 PSG3 CDC73 MAT2B SLC38A9 PLOD3 CMBL PALM2AKAP2 PHOSPHO1 SLC5A6 WASF2 TGFBR3 CRTAP KIF21A NDUFS8 LAMC2 PXN HTRA4 POR GLO1 BPGM QKI ANXA7 SORT1 LASP1 RPL35A RAB4A SDF2L1 ABRACL OGT YIF1B SERPINB5 SAR1B PDLIM7 MYO1E CLPB SH3BGRL3 PSMG2 MCM7 ANKS1A ENDOD1 DDT PRPS1 TXNDC17 CAPN6 CDCP1 SLC25A5 MYOF VPS25 CSNK1D POLR2B GLB1 HPRT1 MMP15 FDXR RPLP2 TUBB2B CHMP5 MCTS1 IPO5 CRIP2 ACTN1 PRPSAP2 BZW2 ATP6V0A1 EPB41L5 TYMP PABPN1 APP ANXA2 RPN2 AGFG1 AAMP CDK17 DBT DYNLL1 FHL2 PNPLA6 PTPN21 EXOSC10 PTCD3 GCA TPM2 DPP4 TAP1 RUVBL1 CCDC124 GBE1 RRAGA LYPLA2 SEC63 PTK2 PGAM5 DSG3 LAMA3 MGAT1 MRPS34 CAPS SDC4 RELL1 GSS JUP TMEM70 AP2A2 COX6C PUS1 PLEC LYPLAL1 SPR B4GALT1 NTMT1 WFS1 C1QTNF6 TMSB10 PSG5 APEH MMS19 EHD2 TAP2 PSMD10 KRT14 TMEM87A DDX60 ECE1 SOD1 SAMHD1 PTPN11 SNAP23 CALD1 CASP6 TMOD3 ACTR1B COPZ1 IRF6 SCAMP3 TPM3 FKBP3 VWA1 PARK7 CTBP2 HPX CHERP RPL10 EIF2AK2 DYSF POLR2H REPS1 SLC2A1 OPTN IKBIP NASP PXDN CTPS1 APOE MAVS C11orf98 PSPC1 CUL4B DSC2 CISD1 PNP CDV3 BASP1 ATP6V0C SACK1B PHLDB2 SEC24B LZIC TUBA1B ARHGEF1 ZC3H11A MRPL53 ENDOU TMCO1 PSAT1 DHCR7 TPD52L1 HECTD1 AGL FN1 FASN TXLNA USO1 ITSN1 RPS27 C1GALT1 P4HA2 MCAM BAIAP2L1 PGM2 TUBB6 PLEKHA6 ERVV-2 UBA5 CBX3 STX5 SRI HDHD3 RGS10 TWF1 LYPLA1 TLN1 TMED5 NLN ATP1B1 CLIC1 SHPK DAB2 PREB MOGS MPRIP COX5B XRN2 SUSD2 XPNPEP1 VKORC1L1 PPAT ZPR1 AHCTF1 ANXA3 VPS36 SLC35E1 PDIA4 ACAD9 RRS1 TACC2 APPL1 TMEM214 PPP6C CKMT1A PPFIBP1 CMAS CHTOP ADH5 HCCS PLD3 COPS2 PAFAH1B3 ITGA3 LSS DPM1 RRP12 HIP1R CD2AP PDCD5 HEBP1 SUN1 STK3 PKP2 MYO1B SLC30A1 CBR1 PLS1 DTX3L OAT DOCK7 ITGA2 MAPK14 SNAP29 PDLIM1 CDK2 UBE2K SNX18 ATXN10 PDXDC1 SNX5 PPM1B APLP2 RDH11 TMEM33 EPHA2 EIF4G2 NOL6 GULP1 UBE2E2 P4HA1 DLG1 TBCA PPP2R1B DDX42 GGH GNG12 LPCAT3 QDPR OPA1 CLIP1 IDH3B COPB2 EIF4A2 EPB41L3 MYO6 THRAP3 FDPS HACD3 KRT7 KRT10 L1CAM ERH CRAT PSME2 NUDCD1 FAR2 CAD TACC1 SMARCA5 SPG21 ALDOA MYO1C LAMP1 GNA13 SETD3 ADK DDAH1 PRPSAP1 SMPDL3B CORO1C EIF3G QSOX1 LIFR TOM1 MIA2 LGALS16 ATXN2 SLC25A1 UCHL3 SLC27A2 IGF2BP3 ERGIC3 MCCC2 DNAJB11 ADAR ASPH INA SMS RPS6KA1 ISG15 ABCD1 SRP68 PPIF HYOU1 ABCD3 ISYNA1 TPP2 DYNC1H1 METTL1 MGST3 LAMC1 ARPC1B LLGL2 GALNT2 ETHE1 GORASP2 MLEC PSMF1 FLNA SEC31A RALB GDF15 NUDT4 ACOX3 ACOT9 PGRMC2 HERC4 TOR1AIP2 LAP3 LGALS3 ALDH2 HEXIM1 EMC8 PIP4K2C CSK COL1A2 CNN3 PDCD10 HUWE1 WDR12 IDH3G VPS16 F3 TIMM23B ARMCX3 FAM50A HINT1 SWAP70 WLS LARP4 EPS8L1 CIRBP ARF6 CNOT1 ECM1 AKAP8 NEDD4 PTRH2 KIAA1671 LIMA1 NIPSNAP1 CBS SEC16A CD59 PPIA BLVRB FADS2 TRIM25 COPE PARP9 CTSC SEL1L SCRN1 PABPC1 DHCR24 TM9SF2 DNPEP RNPEP CNP TMSB4X RRM2 PPP2R5D ALG5 SORD CC2D1A EXOC7 CLDN6 OLA1 AHNAK NUFIP2 PPM1F CRKL SACK1F BZW1 MYADM PSMC3 PKN1 BCCIP TUBB2A MTDH UBE2D3 SEC61G DDOST TM9SF3 DIAPH3 GOLPH3 CYP19A1 SH3BP1 PAFAH1B2 RAB2A SPARC OSBPL8 P4HB NIT2 SDHB PEA15 TTC27 CAPG PLEKHA5 SNX2 ADM DHRS9 GGCT FRMD6 GALNT3 SERPINB1 DSC3 SMARCC1 EIF3H GMPS ESRP1 ANO10 NOLC1 TPT1 CDH5 IST1 PYCR1 PDLIM5 STAT1 YES1 BCL2L13 PSMG1 NPLOC4 S100A16 ALDH1B1 TAGLN MANF SURF4 SUGT1 RAB1B CLPTM1L GMPPB KRT17 DSG2 RPIA NAPA MPP1 TINAGL1 GTF2I TOP1 CPM ACTR1A MOV10 CLU AFAP1L2 S100A10 TES EXOC3 NDUFV1 LAMB3 DNAJC3 SCD HIBADH CGN S100A11 CASP3 ERLEC1 FBLN1 PFN1 TPM1 RHPN2 KRT80 FKBP9 HYCC1 RRAS CDC42BPB FSTL1 OLR1 LRP2 CRYAB GNE ICAM1 LEP PPWD1 PRKCI SERPINB9 SLC25A11 IDE CALCOCO1 GBF1 ACAT1 ARIH1 GOLGA2 RMND1 MAP7D1 RER1 FAF2 PTP4A2 ARL8B CALR KIF2A ASCC3 ARID3B HAGH MYBBP1A PSTPIP2 PGAM1 PHLDA2 AKAP12 HM13 LBR EPB41L1 COLGALT1 MOB4 ACAT2 AUP1 PFDN6 S100A4 ENG FKBP1A ABCF1 C1QBP PACSIN3 THOC2 HTRA2 DAP3 EMC2 SLC3A2 EIF3I UQCR10 RTCA RANBP1 LMAN1 RBM25 MAPK13 PCMT1 GSN AGO2 HNRNPUL1 IMPA1 ESD RIC8A HIBCH MFSD12 AXL PROCR ERGIC2 SEC24A SYNJ2BP TF ERMP1 RAP1B RDX HMGB3 LGMN CYP51A1 YWHAB NDUFB5 TBC1D10A GPAA1 ANXA5 AP3S1 UBQLN2 SYVN1 RAB6A SLC38A2 RTKN STT3B GDPD3 SERPINE1 GMPPA FUBP3 APOL2 VIM ACACA TNS3 MICALL1 LSM4 EMD SLC12A2 MYL3 EEF1G NUP35 CDK1 PDLIM3 SLC9A1 CKS1B CDKN1C MRI1 COL4A1 PTDSS1 STARD10 GPR107 COBLL1 CSTF2 PDLIM2 STK24 GSTA4 LYN RAB3B KRT16 MTHFD1L MYDGF RPS6KA4 PPP1R12A CDH3 SOAT1 ERGIC1 SNX9 LMAN2 BABAM1 RAP1GDS1 FABP5 HSD11B2 RCN1 CANX ACADM RAB25 FAM162A STOM ABHD11 LRRFIP1 TUBB4B GET4 GPC1 CMPK1 PKN2 BCAT1 SH3BGRL2 CAV1 ROCK1 HK2 SLC7A2 CLTA SH3PXD2B FEN1 LAMB1 RAB11FIP1 TDRP UBA6 TBCB RPS6KA3 TOP2A PPM1G PDCD11 SETD7 M6PR DOCK9 CNN2 CNOT12 CCAR2 ITPA CGA P3H1 VPS4B GIGYF2 ITGB1 ZYX ITGA1 ADD1 USP15 TIMM50 RAI14 EIF3E SNRPF ALAS1 SLC20A2 EIF3B MICALL2 DGKA RAD50
